Paper: PMC13601859
Source: Rummagene, which extracts columns of genes from supplementary tables. Genes are given as human symbols even where the study used another organism, and not in the table's order.

Column: BCA-2026-1063983-s002.pdf-17-C1B
Genes (8): C1D, C1S, C2, C3, C4A, C5, C6, C7
